Paper: PMC12213735
Gene lists read by software from the paper's tables and supplementary files (Rummagene). Names were converted to human gene symbols, whatever the organism studied; row order is not kept.

Column: Table3.xlsx-Sheet2-Table_S3_Overlapping_genes
Genes (744): PEG10, EPHA7, NDRG1, FLT3, DUSP4, CARD10, AFF3, CEACAM7, GRIA1, KLF5, ASS1, ATP2B2, MAML2, PDK1, RLBP1, CXCL9, ICOS, PDX1, GPX2, PRICKLE2, ABCA3, ANKS1B, GZMB, IL27RA, IL12A, CACNA1H, ACTG2, CNTNAP2, CCL7, AQP9, TOX, SLC26A3, BCL2A1, S100B, PROX1, DSC3, KCNMA1, HHAT, DSG1, CYB5A, SCUBE3, CEACAM5, IL1R2, TSC22D3, SOX9, CA8, KRT4, IGF2BP3, PRG2, TLX3, RBM38, NRXN3, SLC5A1, PPARGC1A, AHNAK, TGM1, PRRT2, DGAT2, RSPH1, B4GALNT1, C4A, GRPR, CX3CL1, KRT7, NLRP12, SLURP1, SULT1A1, PTGFR, CCL8, E2F3, THPO, STIL, PERP, CACNA2D2, CXCL10, DSC2, KCNN4, AR, TRPM4, KHDRBS3, FABP5, GATA2, GNLY, UMOD, INSM1, PTX3, FSCN1, SLC7A5, MYB, KRT5, MLPH, GRM6, GJA1, B3GAT1, PLA2G4A, TPSAB1, CYP7B1, LAG3, CDC20, ADM, MAOA, CTNND2, SLC22A4, CDT1, PALM, DCLK1, SLC30A8, ITGB8, LPO, HPX, ADRA2C, S100A9, FAH, FZD7, UBASH3B, GSTM1, SH2D2A, CXCL14, SERPINB5, RHOB, SYP, CCND1, OCA2, MFGE8, SLC5A6, SLC16A10, SOD2, RHOH, DSG3, TLX1, EFNA5, DEFB1, TMPRSS6, GDPD3, SEMA3C, COMP, PGAP3, ESR1, BMP2, CDC25A, CRYAB, NCAPG, MSMB, CXCL13, CST3, DIAPH3, CEACAM6, LRIG1, FOXM1, WWTR1, LRAT, APOBEC3B, TTK, CAMK2B, ADAMTS13, CNGB1, LAMP3, TPO, CBS, SERPINI1, S100A8, GADD45G, SLC6A2, FASN, SLC1A1, UPK2, CD24, COL4A3, MUC6, LPIN1, MMP1, MAGEA4, CCNA2, TNNT3, CHEK1, PTPRN2, PIP, SNCG, KITLG, UCHL1, MLXIPL, ELOVL5, RAPGEF3, MALL, PRNP, UBE2C, STEAP3, CEACAM19, GPD1L, ACE2, EPHA3, FSCN2, ENPP1, HTR3A, SLC6A4, CDC7, ACAN, FBP1, GDF5, MYH11, EBF4, MUC16, CHI3L1, EGR3, FOXJ1, ATP6V0A4, BUB1, HPN, KIF23, DDC, VIPR2, IGFBP2, ZFP57, CDKN2A, BMPR1B, PCP2, MET, CCL20, CCL5, CFB, LRP1B, CCKBR, INPP4B, AQP5, AURKB, SERPINB2, AURKA, LYN, FGF21, CSTB, IFT140, IFNG, TAC1, MS4A2, HDC, DNAI1, CDCA7, TFF3, CALB2, MCM10, SLC22A5, KCNH1, CDC45, SPTBN4, NFIB, IL32, ESPN, KISS1R, SLC19A2, ZBTB16, GRP, GDF15, SALL2, KCNJ10, LAMA2, PTK7, TCL1A, AGTR1, ATP1A2, TNNT2, LIN28B, CYP21A2, NDRG2, MOG, CLEC7A, MPZL2, PIK3C2G, KIR2DL4, FERMT1, RYR3, MTTP, PELI1, SPIB, ASNS, CRHR1, PRAME, THBS4, PRKCQ, RYR1, CCDC88A, ST8SIA1, ANKRD1, NIPAL4, RRAS2, FOXG1, GNA14, ELOVL4, CACNA1D, TIGIT, ADIPOQ, CXCL1, KRT14, IRS1, ERBB2, ITGA6, MAGEA3, TP53BP2, DNAH5, EPHB3, KIF1A, USP6NL, SFRP4, CALML5, HTRA1, FOSL1, KIF14, EXO1, PAX2, PPARA, PSAT1, BLM, NME5, YES1, IQGAP2, LGR6, MYBL1, BCL2L14, CNGA3, CR2, PLA2G10, GJB6, SMO, LPAR3, KRT15, ARSG, TP53INP1, TCF7L1, CFD, E2F2, ULBP1, ADORA2B, RRM2, SIX3, IL6ST, PLK1, CREB3L1, MYO18B, CACNA1G, TRPM6, BCL11A, COL4A5, MAPT, DNAH7, MSI1, LCN2, MUC1, LBR, ODC1, GLS, IVD, BATF, ID4, ECM1, TGFB3, SLC4A11, PTH1R, BUB1B, CXADR, CDCA2, DCDC2, CYP2A6, VTCN1, CD22, GAMT, ETV7, RAD54L, DMD, VIPR1, TGFA, PVALB, CTSG, RIPK3, GATA3, PTGS2, TUBA4A, KCND2, ALCAM, WNK4, ALOX15B, SOX10, NFIL3, PLIN1, ADCY1, KIF13B, PRKCA, SSTR2, FABP4, EPHB6, MPZ, CISH, ANXA1, UNC13D, SCNN1A, PLOD1, EPHB1, ATP8B1, EEF1A2, PLCB4, PTGER3, CX3CR1, KIRREL3, DSCAML1, DRC2, CXCL5, SAA1, NR2F1, WNT10A, KDM4B, AMBP, TNNT1, GJB1, FOXA1, FOXC1, LDHB, MSX2, TIAM2, S100A7, PDSS1, CADM2, TRIP13, SERPINB3, MPP7, TFF1, ITGB5, DCX, PLAGL1, GLI3, FGF10, F2RL2, FOXN1, DUSP5, CACNA1F, F7, GCNT2, CLSPN, HBA1, SKP2, BBS4, IGFBP4, COL11A2, SLPI, TNXB, PRTN3, MGAT3, LIPE, TRPM8, SLC7A8, ATP11A, AREG, GPSM2, TBX19, ABCC8, NCAPD2, ABCC6, ITPR1, SPDEF, CIRBP, XRCC2, FAM107A, TBX3, SIGIRR, VANGL2, RUNX3, KRT16, FGFR3, CELSR1, MAG, IDO1, IL2RA, LCT, CIB2, KIRREL2, QDPR, S100A1, LGR5, SLC40A1, SLC16A1, TNFRSF11A, SYT1, GDF9, ETV4, ASCL1, PLA2G7, VAV3, FOLH1, CDK2AP1, PTCH1, MELK, SEMA3F, KRT17, MAP3K12, EZH2, L1CAM, MKI67, GAL, KCNQ4, ABCG1, MMP7, KIT, SEMA3E, SOX11, XBP1, EVL, DOCK3, SRD5A1, RORC, RARA, PRKD3, ULBP2, PRSS3, TNF, PKP1, SERPINB4, POMC, FANCB, THRB, GPT2, ABAT, TTC8, BCL2, SLC12A1, SYTL2, CGA, CD1A, CXCL11, LY75, CTSC, HSPB8, RTN2, ATL2, CRABP1, SKAP1, IL20, CCDC40, CCNE1, XK, CEBPB, SLC46A1, PLCG2, LRFN2, DNMBP, LRP2, CTAG1B, TPX2, MMP10, GLDC, AIM2, FUT8, IGF2BP2, SPEF2, ROS1, CENPA, DPF3, PROM1, IRF4, REEP1, IGFBP5, PAH, DNAH11, CD38, KIF2C, PLAT, LRRC56, FFAR2, KRT19, SCN2B, CLDN1, GPR55, ACSL6, AFP, CDCA8, MYO15A, CDK6, CHST15, FOLR1, PCK1, HOXB4, PGR, KCND3, COL4A4, MUC5B, IGF1R, BCAM, NFATC4, FCRL5, PDE7A, ALK, GFRA1, GFRA3, CLEC4D, RGS6, LRP8, POU5F1, LMO4, ROR1, PTPRT, RET, AMIGO2, RCAN1, ERC2, GRIA2, ATP7B, PRF1, TET1, CCL18, CRAT, LAMC2, GGH, ZNF423, GCM1, SLC67A1, DAPK1, FGF9, KCNJ11, SFTPA2, BIRC5, PIM1, NMB, CBFA2T3, BIK, YBX1, CNGA1, ERBB4, TNFRSF21, NCAM2, CTLA4, DUOX2, PDE6B, EGFR, GSTM3, CXCL6, MMEL1, PREX1, TYMS, BCL11B, GHR, LIPG, AMPH, HSPA2, UGCG, POU2AF1, MST1, EPOR, HMGA1, S100A2, TNFRSF9, NR2E3, ADRA2A, MMP11, XDH, PRLR, RP1, MMRN1, DKK1, SERPINE2, MSLN, SLC34A2, ASAH1, TAT, SLC1A2, PCDHA4, BHLHE40, GRIN1, DLX5, FAAH, PDK4, STMN1, WFS1, COTL1, SFRP1, TUBB3, LMX1B, SCN1B, CCNB2, GJB3, COL4A6, CDCA5, MATN3, ANLN, FANCA, CLDN5, SREBF1, CD79A, MYBL2, PPP1R1B, ALB, DNMT3B, EDAR, CLDN16, PTK6, PHGDH, SOX6, NRTN, BMP4, FAT1, IGF2, VLDLR, KRT18, CCNO, A2ML1, C1GALT1, SLC18A2, HSPB1, FPR2, CLDN23, CDCA3, ULBP3, TNFSF15, GBP1, GSTP1, TF, DEK, CHRM3, CDH3, ADCY5, PARD6B, ZMYND10, P2RY2, MMP12, MSN, MAP2, BTG2, APOD, SLC39A6, LIMA1, TRPV6, CCNA1, CENPF, CP, IL12RB2, PVR, CLDN6, FGF14, CA9, IVL, PTTG1, CYP24A1, GLP1R, LYZ, PYY, CHST3, MRAS, CYP2B6, GLS2
